Paper: PMC7361018
Gene lists read by software from the paper's tables and supplementary files (Rummagene). Names were converted to human gene symbols, whatever the organism studied; row order is not kept.

Column: thoraxjnl-2018-213021.nxml--Proteins
Caption: protein was not detected in many samples. The remaining 16 proteins are listed in **table 3**  Expression levels of 16 proteins differentially expressed between TB and non-TBMIGFurinI-309IL-1 F7EGFRI-TACMEP1BGranulysinMDGA1FAPFOLR2PDGF-CCIGFBP-5LYVE-1CRIM1CHI3L1
Genes (12): EGFR, MDGA1, IGFBP5, CXCL11, FAP, FOLR2, LYVE1, CRIM1, CXCL9, CHI3L1, CCL1, MEP1B
